Gene lists read by software from the paper's tables and supplementary files (Rummagene). Names were converted to human gene symbols, whatever the organism studied; row order is not kept.

Genes (140): AARS2, ACACA, ACSF3, AFG3L2, AGO1, ALDH4A1, ALOX12B, ATP5PB, ATXN2L, BCAP31, BCAS2, BUB3, CAD, CANX, CAPRIN1, CASP14, CLPX, CNOT8, COPG1, COPG2, COX5A, CSDE1, CSE1L, CSNK1A1, DAZAP1, DDX17, DDX21, DHX30, DICER1, DLD, DNM2, DOCK2, DYNC1H1, EIF3C, EPRS1, ETFB, FAM120A, FAM133B, FTO, G3BP1, GALNT2, GANAB, GCDH, GRSF1, GSDMA, H1-0, H1-2, H1-3, H1-4, H1-5, HADHA, HINT2, HNRNPA2B1, HNRNPA3, HNRNPK, HNRNPL, HNRNPR, HSD17B10, IDH2, IDH3B, IGF2BP1, IGF2BP3, ILF2, IPO4, KPNA2, LARS1, LGALS9, LRPPRC, MBNL1, MBOAT7, MCCC1, METTL14, METTL3, MMUT, MRPL1, MRPS31, MRPS9, MTHFD1L, MTHFD2, NCAPG, NCBP1, NCLN, NCOA5, NIPSNAP2, NUP155, NUP54, OAT, PABPC1, PABPN1, PC, PCCA, PMPCB, PRRC2A, PRRC2C, PSMD14, RBM4, RBMS1, RBMX, RFC3, RPL15, RPL21, RPL29, RPS17, SBNO1, SCCPDH, SF3B2, SLIRP, SLTM, SON, SPEN, SRP72, SRRM2, SRSF6, STAU2, TARS2, TCOF1, TGM3, TNPO1, TOMM40, TOP1, TRA2A, TRIM56, TUFM, U2AF1, UBAP2L, UPF1, UPF2, UPF3A, UPF3B, VAPA, VARS1, VWA8, YBX1, YBX3, YTHDC1, YTHDC2, YTHDF1, YTHDF2, YTHDF3, ZNF326
Column: elife-62470-supp3.docx-0-Gene
Caption: HIV-1 gene expression, 121 host proteins identified by HyPR-MSSV were targeted for siRNA KD (**Supplementary file 3**)  siRNA sequences used for gene-specific knockdown screen.Related to Figure 3

Genes (1106): AARS1, AARS2, ABCE1, ABCF2, ACAA1, ACACA, ACAD9, ACADM, ACADVL, ACAP1, ACAT1, ACIN1, ACLY, ACO2, ACOT13, ACOT7, ACOX1, ACP1, ACSF3, ACSL3, ACSS1, ACTB, ACTL6A, ACTN4, ACTR1A, ACTR2, ACTR3, ADA, ADAR, ADD1, ADH5, ADSL, ADSS2, AFG3L2, AGK, AGPS, AHCY, AHSA1, AIFM1, AIMP1, AIMP2, AIP, AKR1A1, AKR1B1, ALDH18A1, ALDH4A1, ALDH5A1, ALDH6A1, ALDH9A1, ALDOA, ALDOC, ALOX12B, ALOXE3, ALYREF, ANXA1, ANXA11, ANXA6, ANXA7, AP1B1, AP1M1, AP2A1, AP2B1, APEH, APEX1, API5, APMAP, APOD, APRT, ARCN1, ARG1, ARHGAP1, ARHGDIA, ARHGDIB, ARHGEF1, ARHGEF2, ARHGEF6, ARPC1B, ARPC2, ARPC3, ASAH1, ATIC, ATL3, ATP13A1, ATP1B3, ATP2A2, ATP2A3, ATP5F1A, ATP5F1B, ATP5F1C, ATP5MF-PTCD1, ATP5MG, ATP5MK, ATP5PB, ATP5PD, ATP5PO, ATP6V1A, ATP6V1B2, ATXN10, ATXN2L, AZGP1, BAZ1B, BCAP31, BCAS2, BCL11B, BCLAF1, BKGD, BLMH, BLVRA, BOP1, BRI3BP, BSG, BUB3, BZW2, C1QBP, CACYBP, CAD, CALR, CAND1, CANX, CAP1, CAPG, CAPN1, CAPRIN1, CAPZA1, CAPZA2, CAPZB, CARHSP1, CASP14, CAT, CBX3, CBX5, CCAR1, CCAR2, CCNB1, CCT2, CCT3, CCT4, CCT5, CCT6A, CCT7, CCT8, CD3E, CD47, CDC123, CDC37, CDC42, CDC5L, CDCA8, CDK6, CDSN, CDV3, CENPV, CFAP20, CFL1, CHCHD3, CHD4, CHI3L2, CHMP5, CHORDC1, CHTOP, CISD2, CKAP2, CKAP5, CLIC1, CLPP, CLPTM1L, CLPX, CLTC, CLUH, CMAS, CNDP2, CNOT1, COMT, COPA, COPB1, COPB2, COPG1, COPG2, COPS4, COPS8, CORO1A, COX4I1, COX5A, COX6C, COXFA4, CPNE3, CPSF1, CPSF6, CPSF7, CPT1A, CPT2, CRYZ, CS, CSDE1, CSE1L, CSK, CSTA, CTBP1, CTPS1, CTSD, CTSG, CYB5R3, CYRIB, DAD1, DAP3, DARS1, DAZAP1, DCD, DCTN2, DDB1, DDIAS, DDOST, DDRGK1, DDX1, DDX17, DDX21, DDX23, DDX24, DDX39B, DDX46, DDX5, DDX6, DEF6, DEK, DERL1, DHCR7, DHRS7, DHX15, DHX16, DHX30, DHX36, DHX9, DIAPH1, DKC1, DLAT, DLD, DNAJA1, DNAJA3, DNAJB1, DNAJB11, DNAJC7, DNAJC8, DNAJC9, DNM2, DNMT1, DOCK2, DPM1, DPP3, DPYSL2, DRG1, DSC1, DSG1, DSP, DYNC1H1, EBNA1BP2, ECH1, EDC4, EEF1B2, EEF1D, EEF1G, EEF2, EFTUD2, EIF2A, EIF2S1, EIF2S2, EIF3A, EIF3B, EIF3D, EIF3E, EIF3F, EIF3G, EIF3H, EIF3K, EIF3L, EIF3M, EIF4A1, EIF4A3, EIF4G1, EIF4G2, EIF4H, EIF5B, ELAC2, ELAVL1, ELMO1, EMC1, EMC2, EMD, EMG1, ENO1, EPRS1, ERAP1, ERAP2, ERGIC1, ERH, ERLIN1, ERO1A, ERP29, ESD, ESYT1, ESYT2, ETF1, ETFA, ETFB, ETHE1, EWSR1, EZR, FABP5, FADS2, FAF1, FAF2, FAM120A, FARSB, FASN, FASTKD2, FAU, FBL, FDFT1, FDPS, FDXR, FECH, FEN1, FERMT3, FH, FIP1L1, FKBP4, FKBP8, FLII, FLNA, FLNB, FMNL1, FNBP1, FRYL, FTSJ3, FUBP1, FUBP3, FUS, FXR1, G3BP1, G3BP2, G6PD, GALNT2, GANAB, GAPDH, GART, GATAD2A, GATD3, GCDH, GDI2, GET3, GFM1, GFPT1, GGCT, GLG1, GLRX, GLRX3, GLS, GMFG, GMPS, GNAI2, GNAQ, GNAS, GNB1, GNL1, GNL3, GNL3L, GOT2, GPI, GRHPR, GRK2, GRPEL1, GRSF1, GSDMA, GSPT1, GSR, GSTK1, GSTO1, GSTP1, GTPBP4, H1-0, H1-10, H1-2, H1-3, H1-4, H1-5, H3-7, H4C1, HACD3, HADH, HADHA, HADHB, HAL, HARS1, HAT1, HBS1L, HCFC1, HDAC1, HDHD5, HDLBP, HINT2, HLA-A, HM13, HMGA1, HMGB1, HMGB2, HMGCS1, HMGN1, HNRNPA0, HNRNPA2B1, HNRNPA3, HNRNPAB, HNRNPC, HNRNPD, HNRNPDL, HNRNPF, HNRNPH1, HNRNPH3, HNRNPK, HNRNPL, HNRNPM, HNRNPR, HNRNPU, HNRNPUL1, HP1BP3, HSD17B10, HSD17B11, HSD17B4, HSP90AA1, HSP90AB1, HSP90B1, HSPA4, HSPA5, HSPA8, HSPA9, HSPB1, HSPD1, HSPE1, HSPH1, HUWE1, HYOU1, IARS1, IARS2, ICAM3, IDE, IDH2, IDH3A, IDH3B, IFI16, IGF2BP1, IGF2BP3, IGF2R, ILF2, ILF3, IMMT, IMPDH2, INCENP, IPO4, IPO5, IQGAP1, ITGA4, ITGB2, IVD, IVL, JUP, KARS1, KDM1A, KHDRBS1, KHSRP, KIF11, KIF20A, KIF22, KIF2C, KIF5B, KIFC1, KPLCE, KPNA2, KPNA3, KPNB1, KPRP, KRT76, KYAT3, LANCL1, LAP3, LARP1, LARS1, LARS2, LBR, LCK, LCN2, LCP1, LDHA, LDHB, LEMD2, LETM1, LGALS7, LMAN1, LMAN2, LMNA, LMNB1, LMNB2, LONP1, LPCAT1, LRPPRC, LRRC47, LRRC59, LSS, LTA4H, LTF, LUC7L, LUC7L3, LYPLA1, LYZ, MACROH2A1, MAGT1, MANF, MAP1A, MAP4, MAPRE1, MAPRE2, MAT2A, MAT2B, MATR3, MBOAT7, MCCC1, MCM2, MCM3, MCM4, MCM5, MCM6, MCM7, MDC1, MDH1, MDH2, ME2, MIF, MIPEP, MKI67, MLEC, MMUT, MOGS, MOV10, MRPL1, MRPL11, MRPL16, MRPL22, MRPL37, MRPL39, MRPS22, MRPS27, MRPS31, MRPS7, MRPS9, MRTO4, MSI2, MSN, MT-CO2, MTA2, MTCH2, MTDH, MTHFD1, MTHFD1L, MTHFD2, MTPAP, MTREX, MTX1, MYDGF, MYH10, MYH9, MYO18A, MYO1G, NAA15, NACA, NAP1L1, NAP1L4, NAPA, NARS1, NAT10, NCAPD2, NCAPG, NCBP1, NCCRP1, NCLN, NCOA5, NDUFA6, NDUFB4, NDUFS1, NDUFS3, NDUFV1, NEK7, NEK9, NHERF1, NIPSNAP1, NIPSNAP2, NMT1, NNT, NOLC1, NONO, NOP2, NOP56, NOP58, NPEPPS, NPM1, NSDHL, NSF, NSFL1C, NSUN2, NTPCR, NUCLEOLIN, NUDC, NUDT21, NUFIP2, NUMA1, NUP107, NUP133, NUP153, NUP155, NUP205, NUP210, NUP50, NUP54, NUP93, NXF1, OAT, OCIAD1, OGDH, OLA1, OSBP, OSBPL8, OXCT1, OXSR1, P4HB, PA2G4, PABPC1, PABPC4, PAFAH1B3, PAICS, PAK2, PARK7, PARP1, PC, PCBP1, PCCA, PCM1, PCNA, PDCD11, PDCD5, PDCD6IP, PDE12, PDHB, PDIA3, PDIA4, PDIA6, PDS5A, PDS5B, PEBP1, PES1, PFAS, PFKP, PFN1, PGAM1, PGAM5, PGD, PGK1, PGLS, PGM1, PGRMC2, PHB1, PHB2, PHGDH, PIP, PITRM1, PKM, PKP1, PLCG1, PLK1, PMPCA, PMPCB, PNN, PNP, PNPT1, POF1B, POGZ, POLDIP3, POLR2A, POLR2B, PPA1, PPIA, PPIB, PPID, PPIG, PPM1G, PPP1CC, PPP2R1A, PPP5C, PPP6R1, PPT1, PRDX1, PRDX2, PRDX3, PRDX5, PRDX6, PREP, PRKCA, PRKCSH, PRKDC, PRMT1, PRMT5, PRPF19, PRPF31, PRPF40A, PRPF6, PRPF8, PRPSAP2, PRRC2A, PRRC2C, PSAT1, PSIP1, PSMA1, PSMA2, PSMA3, PSMA4, PSMA5, PSMA6, PSMB1, PSMB2, PSMB3, PSMB4, PSMB5, PSMC1, PSMC2, PSMC3, PSMC5, PSMC6, PSMD1, PSMD11, PSMD12, PSMD13, PSMD14, PSMD2, PSMD3, PSMD6, PSMD7, PSME1, PSME3, PSPC1, PTBP1, PTCD3, PTGES3, PTPN11, PTPN6, PTPRC, PTPRCAP, PTRH2, PUF60, PURB, PYCR2, RAB10, RAB14, RAB18, RAB2A, RAB5C, RAB7A, RAB8A, RAB8B, RAC2, RACK1, RALY, RAN, RANBP1, RANBP2, RANBP9, RANGAP1, RAP1GDS1, RARS1, RASAL3, RB1, RBBP4, RBBP6, RBM12, RBM12B, RBM14, RBM25, RBM39, RCC1, RCC2, RDH11, RFC3, RFC4, RFT1, RHOA, RHOG, RIF1, RNASEH2A, RNF20, RNH1, RNPS1, RPA1, RPL10, RPL10A, RPL11, RPL12, RPL13, RPL14, RPL15, RPL18, RPL18A, RPL19, RPL21, RPL22, RPL23, RPL23A, RPL24, RPL27, RPL27A, RPL28, RPL29, RPL3, RPL30, RPL31, RPL32, RPL34, RPL35, RPL35A, RPL36, RPL37A, RPL38, RPL4, RPL5, RPL6, RPL7, RPL7A, RPL8, RPL9, RPLP2, RPN1, RPN2, RPRD1B, RPS11, RPS12, RPS13, RPS14, RPS15, RPS15A, RPS17, RPS18, RPS19, RPS2, RPS20, RPS23, RPS24, RPS25, RPS27, RPS3, RPS3A, RPS4X, RPS5, RPS6, RPS7, RPS8, RPS9, RPSA, RRBP1, RRM1, RRM2, RRP1B, RRP9, RSL1D1, RTCB, RTN4, RTRAF, RUVBL1, RUVBL2, S100A14, S100A8, S100A9, SACM1L, SAFB, SAMM50, SARNP, SARS2, SART1, SCAMP3, SCCPDH, SCFD1, SCP2, SDHA, SDHB, SEC22B, SEC24C, SEC61B, SERBP1, SERPINB12, SERPINH1, SF3A1, SF3A3, SF3B1, SF3B2, SF3B3, SFN, SFPQ, SFXN1, SGTA, SH2D1A, SHMT2, SIT1, SLC1A5, SLC25A11, SLC25A3, SLC25A5, SLC25A6, SLC3A2, SLC7A5, SLIRP, SLTM, SMARCA4, SMARCA5, SMARCB1, SMARCC1, SMC1A, SMC2, SMC3, SMC4, SMU1, SND1, SNRNP200, SNRNP70, SNRPA, SNRPA1, SNRPD1, SNRPD2, SNRPD3, SNRPE, SNU13, SNX1, SON, SORD, SPCS3, SPEN, SPRR1B, SPRR3, SPTAN1, SPTBN1, SQOR, SRP14, SRP54, SRP68, SRP72, SRP9, SRPK2, SRPRB, SRRM1, SRRM2, SRRT, SRSF1, SRSF11, SRSF2, SRSF3, SRSF6, SRSF7, SRSF9, SSBP1, SSR1, SSR4, SSRP1, STAT1, STAT3, STAU1, STAU2, STIP1, STK26, STMN1, STOML2, STRAP, STRBP, STT3A, STT3B, SUB1, SUCLA2, SUCLG1, SUCLG2, SUGT1, SUPT16H, SUPV3L1, SYNCRIP, TAGLN2, TALDO1, TARDBP, TARS1, TARS2, TBCA, TBCB, TBL3, TCERG1, TCOF1, TCP1, TECR, TFRC, TGM1, TGM3, THOC1, THOC2, THRAP3, TIMM44, TIMM50, TKT, TLN1, TM9SF2, TM9SF3, TM9SF4, TMED10, TMED9, TMEM263, TMEM33, TMPO, TMSB4X, TMX1, TMX2, TNPO1, TOMM40, TOP1, TOP2A, TOP2B, TOR1AIP1, TPI1, TPP2, TPR, TPT1, TPX2, TRA2A, TRA2B, TRAP1, TRIM28, TRIM56, TSLIG3B, TSN, TSR1, TTLL12, TTN, TUBA1B, TUBA1C, TUBB, TUBB4B, TUFM, TXN, TXNDC5, TXNL1, TXNRD1, TYMS, U2AF1, U2AF2, UBA1, UBAC2, UBAP2L, UBE2S, UBR4, UBTF, UFL1, UGGT1, UNC13D, UPF1, UQCRC1, UQCRC2, USP10, USP14, USP39, USP5, USP7, VAPA, VARS1, VAT1, VCP, VDAC1, VDAC2, VDAC3, VIM, VPS35, VRK1, VWA8, WARS1, WDR1, WDR36, WDR5, WDR74, XAB2, XPNPEP1, XPO1, XRCC5, XRCC6, XRN2, YARS1, YBX1, YBX3, YKT6, YLPM1, YTHDF2, YWHAB, YWHAE, YWHAG, YWHAH, YWHAQ, YWHAZ, ZAP70, ZC3H11A, ZC3H13, ZC3HAV1, ZNF326, ZNF512
Column: elife-62470-fig2-data1.xlsx-USvsPS_PerseusOutput-Gene_names; elife-62470-fig2-data1.xlsx-USvsCS_PerseusOutput-Gene_names; elife-62470-fig2-data1.xlsx-PSvsCS_PerseusOutput-Gene_names
Caption: classes: 101, 93, and 68 proteins in the US, PS, and CS captures, respectively (**Figure 2—source data 1**)  Pairwise comparisons of mass spectrometric data for US, PS, and CS RNA interactomes

Genes (205): AARS2, ACACA, ACADM, ACSF3, ACTG2, ACTL6A, AFG3L2, AGK, AGPS, AIMP2, ALDH18A1, ALDH4A1, ALOX12B, AP1M1, APOD, ATP5PB, ATXN2L, BCAP31, BCAS2, BCLAF1, BRI3BP, BUB3, BZW2, CAD, CANX, CAPRIN1, CASP14, CDV3, CHCHD2, CHI3L2, CISD2, CKAP5, CLPTM1L, CLPX, COPG1, COPG2, COX5A, CSDE1, CSE1L, CTSG, DAZAP1, DERL1, DHX30, DLD, DNM2, DOCK2, DYNC1H1, EIF3C, EIF4G2, ELAC2, EPRS1, ETFB, FAM120A, FAM133B, FRYL, FXR1, G3BP1, GALNT2, GANAB, GCDH, GGCT, GNL1, GRHPR, GRSF1, GSDMA, H1-0, H1-2, H1-3, H1-4, H1-5, HADHA, HAL, HAT1, HINT2, HM13, HMGB2, HMGN1, HNRNPA2B1, HNRNPA3, HNRNPK, HNRNPL, HNRNPR, HSD17B10, IDH2, IDH3A, IDH3B, IGF2BP1, IGF2BP3, ILF2, ILF3, IPO4, LARS1, LCN1, LGALS9, LONP1, LRPPRC, LTF, MAT2B, MBNL1, MBOAT7, MCCC1, MMUT, MOV10, MRPL1, MRPL11, MRPS22, MRPS31, MRPS9, MSI2, MTA2, MTHFD1L, MTHFD2, NACA, NCAPG, NCLN, NCOA5, NEK7, NIPSNAP2, NSDHL, NUFIP2, NUP155, NUP54, NXF1, OAT, OSBPL8, PAICS, PC, PCCA, PCNA, PDHB, PMPCB, PRPSAP2, PRRC2A, PRRC2C, PSMD14, RANBP1, RBBP6, RBM12B, RBM4, RBMS1, RBMX, RFC3, RFC4, RHOA, RIF1, RPL10, RPL14, RPL15, RPL21, RPL29, RPLP2, RPS15, RPS17, RPS26, RPS4X, RPS8, RRBP1, SAFB, SARS2, SBNO1, SCCPDH, SCFD1, SF3B2, SLIRP, SLTM, SON, SPEN, SPRR2E, SPTBN1, SRP72, SRRM2, SRSF6, SSBP1, STAU2, STRBP, SUCLA2, SUCLG1, SUCLG2, SYNCRIP, TARS2, TCOF1, TGM3, TIMM50, TMED9, TMEM33, TNPO1, TOMM40, TOP1, TOP2B, TRA2A, TRIM56, TTN, TUFM, U2AF1, UBAP2L, UPF1, VAPA, VARS1, VCP, VWA8, XRCC6, YBX1, YBX3, YTHDF2, ZNF326
Column: elife-62470-fig2-data1.xlsx-Summary_of_Enriched_Proteins-Table_S3_Pairwise_comparisons_of_HIV-1_splice_variant_protein_interactors_Related_to_Figure_2; elife-62470-supp4.xlsx-Table_S7_MS_and_siRNA_KD-Supplementary_File_4_Summary_of_HIV-1_splice_variant_interactome_MS_data_and_siRNA_KD_expression_changes_data_Related_to_Figures_2_and_3; elife-62470-supp2.xlsx-Differential_Protein_Interactor-Unnamed_1
Caption: classes: 101, 93, and 68 proteins in the US, PS, and CS captures, respectively (**Figure 2—source data 1**)  Pairwise comparisons of mass spectrometric data for US, PS, and CS RNA interactomes

Genes (11): CSDE1, DNM2, FAM120A, HNRNPR, IGF2BP3, LRPPRC, MBOAT7, MOV10, RBM4, RBMX, TRIM56
Column: elife-62470-fig4-data1.xlsx-Figure_4-source_data_1-Figure_4-source_data_1_Frequency_of_co-localization_phenotypes_observed_Related_to_Figures_4_and_S3
Caption: may be different for the regions of interest (ROIs). Related to Figure 3 and **Figure 4—source data 1**  Quantitation of host protein and HIV RNA co-localization phenotypes

Genes (147): AARS2, ACACA, ACSF3, AFG3L2, AGO1, ALDH4A1, ALOX12B, ATP5PB, ATXN2L, BCAP31, BCAS2, BUB3, CAD, CANX, CASP14, CKAP5, CLPX, CNOT8, COPG1, COPG2, COX5A, CSDE1, CSE1L, CSNK1A1, CTRL, DAZAP1, DDX1, DDX17, DDX21, DDX3X, DHX30, DICER1, DLD, DNM2, DOCK2, DYNC1H1, EIF3C, EPRS1, ETFB, FAM120A, FAM133B, FTO, G3BP1, GALNT2, GANAB, GCDH, GRSF1, GSDMA, H1-0, H1-3, H1-4, H1-5, HADHA, HINT2, HNRNPA2B1, HNRNPA3, HNRNPK, HNRNPL, HNRNPR, HSD17B10, IDH2, IDH3B, IGF2BP1, IGF2BP3, ILF2, IPO4, KPNA2, LARS1, LGALS9, LRPPRC, MBNL1, MBOAT7, MCCC1, METTL14, METTL3, MMUT, MOV10, MRPL1, MRPS31, MRPS9, MTHFD1L, MTHFD2, NCAPG, NCBP1, NCLN, NCOA5, NIPSNAP2, NUP155, NUP54, NXF1, OAT, PABPC1, PABPN1, PC, PCCA, PMPCB, PRRC2A, PRRC2C, PSMD14, RBM12B, RBM15B, RBM4, RBMS1, RBMX, RFC3, RPL15, RPL21, RPL29, RPS17, SBNO1, SCCPDH, SF3B2, SLIRP, SLTM, SON, SPEN, SRP72, SRRM2, SRSF6, STAU2, TARS2, TCOF1, TGM3, TNPO1, TOMM40, TOP1, TRA2A, TRIM56, TUFM, U2AF1, UBAP2L, UPF1, UPF2, UPF3A, UPF3B, VAPA, VARS1, VCP, VWA8, YBX1, YBX3, YTHDC1, YTHDC2, YTHDF1, YTHDF2, YTHDF3, ZNF326
Column: elife-62470-fig3-data1.xlsx-Figure_3-source_data_1-Figure_3-source_data_1_siRNA_knockdown_screen_fluorescence_data_Related_to_Figure_3
Caption: for siRNA KD (Supplementary file 3) and passed cell viability criteria in HEK293T cells (**Figure 3—source data 1**)  siRNA KD and fluorescence expression data analysis

Genes (6): CTRL, FAM120A, HNRNPR, IGF2BP3, LRPPRC, MBOAT7
Column: elife-62470-fig3-data1.xlsx-Figure_4D-Unnamed_1
Caption: for siRNA KD (Supplementary file 3) and passed cell viability criteria in HEK293T cells (**Figure 3—source data 1**)  siRNA KD and fluorescence expression data analysis

Genes (908): AARS1, AARS2, ABCE1, ACAA1, ACACA, ACADM, ACADVL, ACAT1, ACIN1, ACLY, ACO2, ACOT7, ACOX1, ACP1, ACSF3, ACSL3, ACSS1, ACTB, ACTG2, ACTN4, ACTR1A, ACTR2, ACTR3, ADA, ADAR, ADD1, ADH5, ADSS2, AFG3L2, AGPS, AHCY, AHSA1, AIFM1, AIMP2, AIP, ALDH18A1, ALDH4A1, ALDH5A1, ALDH9A1, ALDOA, ALDOC, ALOX12B, ALOXE3, ALYREF, ANXA1, ANXA2, ANXA6, AP2B1, APEH, APOD, APRT, ARCN1, ARF1, ARG1, ARHGDIA, ARHGDIB, ARHGEF2, ARHGEF6, ARPC1B, ARPC4-TTLL3, ASAH1, ATAD3A, ATIC, ATL3, ATP13A1, ATP1A1, ATP1B3, ATP2A2, ATP2A3, ATP2B4, ATP5F1A, ATP5F1B, ATP5F1C, ATP5MG, ATP5MK, ATP5PB, ATP5PO, ATP6V1A, ATP6V1B2, ATXN10, ATXN2L, AZGP1, BAZ1B, BCLAF1, BKGD, BLMH, BOP1, BSG, BUB3, CACYBP, CAD, CALR, CAND1, CANX, CAP1, CAPG, CAPN1, CAPRIN1, CAPZA1, CAPZA2, CAPZB, CASP14, CAT, CBX3, CCAR2, CCNB1, CCT2, CCT3, CCT4, CCT5, CCT6A, CCT7, CCT8, CD3E, CD47, CDC37, CDC42, CDC5L, CDK6, CDSN, CENPV, CFAP20, CFL1, CHCHD3, CHD4, CHI3L2, CHORDC1, CHTOP, CKAP5, CLIC1, CLPP, CLPX, CLTC, CNDP2, COMT, COPA, COPB1, COPB2, COPG1, COPS4, CORO1A, COX4I1, CPNE3, CPT1A, CRYZ, CS, CSDE1, CSE1L, CSK, CTBP1, CTPS1, CTSD, CYB5R3, CYRIB, DAD1, DARS1, DCD, DDB1, DDIAS, DDOST, DDX1, DDX17, DDX21, DDX23, DDX24, DDX39B, DDX3X, DDX46, DDX5, DDX6, DEK, DERL1, DHCR7, DHX15, DHX16, DHX30, DHX9, DIAPH1, DLAT, DNAJA1, DNAJA3, DNAJB1, DNAJC7, DNM2, DNMT1, DOCK2, DPP3, DPYSL2, DRG1, DSC1, DSG1, DSP, DYNC1H1, ECH1, EDC4, EEF1B2, EEF1D, EEF1G, EEF2, EFTUD2, EIF2A, EIF2S1, EIF2S2, EIF2S3, EIF3A, EIF3C, EIF3E, EIF3F, EIF3H, EIF3L, EIF4A1, EIF4A3, EIF4G1, EIF4G2, EIF4H, EIF5A, EIF5B, ELAVL1, ELMO1, EMC1, EMG1, ENO1, EPRS1, ERAP1, ERGIC1, ERH, ERLIN1, ERO1A, ERP29, ESD, ESYT1, ESYT2, ETFA, ETFB, ETHE1, EWSR1, FABP5, FADS2, FAF2, FAM120A, FAM133B, FARSB, FASN, FAU, FBL, FDFT1, FDPS, FDXR, FEN1, FERMT3, FH, FIP1L1, FKBP4, FKBP8, FLII, FLNA, FLNB, FMC1-LUC7L2, FTSJ3, FUBP1, FUBP3, FUS, FXR1, G3BP1, G3BP2, G6PD, GALNT2, GANAB, GAPDH, GART, GATAD2A, GDI2, GFM1, GFPT1, GGCT, GLRX3, GLS, GLUD1, GMFG, GMPS, GNAI2, GNAQ, GNAS, GNB1, GNL3, GOT2, GPI, GRHPR, GRK2, GRSF1, GSDMA, GSTO1, GSTP1, GTPBP4, H1-0, H1-10, H1-2, H1-3, H1-4, H1-5, H2AC14, H2AC6, H2AZ2, H2BC21, H3-7, H3C1, H4C1, HACD3, HADH, HADHA, HADHB, HAL, HARS1, HAT1, HCFC1, HDAC1, HDLBP, HLA-A, HM13, HMGA1, HMGB1, HMGB2, HNRNPA0, HNRNPA1, HNRNPA2B1, HNRNPA3, HNRNPAB, HNRNPC, HNRNPD, HNRNPDL, HNRNPF, HNRNPH1, HNRNPH3, HNRNPK, HNRNPL, HNRNPM, HNRNPR, HNRNPU, HNRNPUL1, HP1BP3, HSD17B10, HSD17B11, HSD17B4, HSP90AA1, HSP90AB1, HSP90B1, HSPA1B, HSPA4, HSPA5, HSPA8, HSPA9, HSPB1, HSPD1, HSPE1, HSPH1, HUWE1, HYOU1, IARS1, IARS2, IDH2, IDH3A, IDH3B, IFI16, IGF2BP1, IGF2BP3, IGF2R, ILF2, ILF3, IMMT, IMPDH2, INCENP, IPO5, IQGAP1, ITGB2, JUP, KARS1, KDM1A, KHDRBS1, KHSRP, KIF11, KIF5B, KIFC1, KPLCE, KPNA2, KPNB1, KPRP, KYAT3, LAP3, LARP1, LARS1, LBR, LCK, LCN1, LCP1, LDHA, LDHB, LETM1, LGALS7, LGALS9, LMAN1, LMAN2, LMNB1, LMNB2, LONP1, LRPPRC, LRRC47, LRRC59, LSS, LTA4H, LTF, LUC7L, LUC7L3, LYZ, MACROH2A1, MANF, MAP4, MAPRE1, MAT2A, MATR3, MBNL1, MBOAT7, MCM2, MCM3, MCM4, MCM5, MCM6, MCM7, MDH1, MDH2, ME2, MIF, MKI67, MLEC, MMUT, MOGS, MOV10, MRPL1, MRPL11, MRPL12, MRPS9, MSI2, MSN, MT-CO2, MTA2, MTCH2, MTDH, MTHFD1, MTHFD1L, MTREX, MTX1, MYDGF, MYH10, MYH9, MYL12A, MYO1G, NACA, NAP1L1, NAP1L4, NAPA, NARS1, NAT10, NCBP1, NCCRP1, NCLN, NCOA5, NDUFB4, NDUFS1, NDUFS3, NHERF1, NIPSNAP2, NME1-NME2, NNT, NOLC1, NOMO3, NONO, NOP2, NOP56, NOP58, NPM1, NSF, NSUN2, NTPCR, NUCLEOLIN, NUDC, NUDT21, NUFIP2, NUMA1, NUP107, NUP153, NUP155, NUP205, NUP210, NUP50, NUP93, NXF1, OAT, OGDH, OXCT1, P4HB, PA2G4, PABPC1, PABPC4, PAFAH1B3, PAICS, PAK2, PARK7, PARP1, PC, PCBP1, PCBP2, PCNA, PDCD11, PDCD5, PDCD6IP, PDE12, PDHB, PDIA3, PDIA4, PDIA6, PDS5A, PEBP1, PFAS, PFKP, PFN1, PGAM1, PGAM5, PGD, PGK1, PGLS, PHB1, PHB2, PHGDH, PIP, PITRM1, PKM, PKP1, PLCG1, PLK1, PMPCB, PNN, PNP, PNPT1, POF1B, POLDIP3, POLR2B, PPA1, PPIA, PPIB, PPIG, PPM1G, PPP1CA, PPP1CC, PPP2R1A, PRDX1, PRDX2, PRDX3, PRDX5, PRDX6, PREP, PRKCA, PRKCSH, PRKDC, PRMT1, PRMT5, PRPF19, PRPF31, PRPF40A, PRPF6, PRPF8, PRPS2, PRRC2A, PRRC2C, PSAT1, PSMA1, PSMA2, PSMA3, PSMA4, PSMA5, PSMA6, PSMA7, PSMB1, PSMB2, PSMB3, PSMB4, PSMB5, PSMC1, PSMC2, PSMC5, PSMC6, PSMD1, PSMD11, PSMD13, PSMD2, PSMD3, PSMD7, PSME1, PSME3, PTBP1, PTCD3, PTGES3, PTPN6, PTPRC, PUF60, PYCR2, RAB11B, RAB14, RAB1B, RAB2A, RAB5C, RAB6A, RAB7A, RAB8A, RAC1, RAC2, RACK1, RALY, RAN, RANBP2, RANBP9, RAP1B, RARS1, RASAL3, RB1, RBBP4, RBBP6, RBM12, RBM14, RBM39, RBMX, RCC1, RCC2, RDH11, RFC4, RFT1, RHOA, RHOG, RNASEH2A, RNH1, RNPS1, RPA1, RPL10, RPL10A, RPL11, RPL12, RPL13, RPL13A, RPL14, RPL15, RPL17, RPL18, RPL18A, RPL19, RPL21, RPL22, RPL23, RPL23A, RPL24, RPL26, RPL27, RPL27A, RPL28, RPL29, RPL3, RPL30, RPL31, RPL32, RPL34, RPL35A, RPL36, RPL36A, RPL37A, RPL38, RPL4, RPL5, RPL6, RPL7, RPL7A, RPL8, RPL9, RPLP0, RPLP2, RPN1, RPN2, RPS10, RPS11, RPS12, RPS13, RPS14, RPS15A, RPS16, RPS17, RPS18, RPS19, RPS2, RPS20, RPS23, RPS24, RPS25, RPS27, RPS27A, RPS3, RPS3A, RPS4X, RPS5, RPS6, RPS7, RPS8, RPS9, RPSA, RRBP1, RRM2, RSL1D1, RTCB, RTN4, RTRAF, RUVBL1, RUVBL2, S100A8, S100A9, SACM1L, SAFB, SAMM50, SAR1A, SARNP, SARS2, SART1, SCAMP3, SCCPDH, SDHA, SDHB, SEC22B, SEC24C, SEC61A1, SERBP1, SERPINB12, SERPINB3, SF3A1, SF3A3, SF3B1, SF3B2, SF3B3, SFPQ, SFXN1, SHMT2, SIT1, SLC1A5, SLC25A11, SLC25A3, SLC25A5, SLC25A6, SLC3A2, SLC7A5, SLIRP, SLTM, SMARCA4, SMARCA5, SMC1A, SMC2, SMC4, SMU1, SND1, SNRNP200, SNRNP70, SNRPA, SNRPA1, SNRPD1, SNRPD2, SNRPD3, SNRPE, SNRPN, SNU13, SNX1, SON, SORD, SPEN, SPRR1B, SPRR2E, SPTAN1, SPTBN1, SQOR, SRP14, SRP68, SRP72, SRP9, SRPRB, SRRM2, SRRT, SRSF1, SRSF11, SRSF2, SRSF3, SRSF6, SRSF7, SRSF9, SSBP1, SSR1, SSR4, SSRP1, ST13, STAU2, STIP1, STK26, STMN1, STOML2, STRAP, STRBP, STT3A, STT3B, SUB1, SUCLA2, SUCLG1, SUCLG2, SUGT1, SUPT16H, SUPV3L1, SYNCRIP, TAGLN2, TALDO1, TARS1, TBCB, TBL3, TCERG1, TCOF1, TCP1, TECR, TFRC, TGM1, TGM3, THRAP3, TIMM44, TKT, TLN1, TM9SF3, TMED10, TMED9, TMEM263, TMEM33, TMPO, TMX1, TMX2, TNPO1, TOMM40, TOP1, TOP2A, TOP2B, TOR1AIP1, TPI1, TPP2, TPR, TPX2, TRA2B, TRAP1, TRIM28, TRIM56, TSLIG3B, TUBA1B, TUBA1C, TUBB, TUBB4B, TUFM, TXN, TXNDC5, TXNL1, U2AF2, UBA1, UBAP2L, UBE2N, UBE2S, UFL1, UGGT1, UPF1, UQCRC1, UQCRC2, USP10, USP14, USP39, USP5, VAPA, VARS1, VAT1, VCP, VDAC1, VDAC2, VDAC3, VIM, VPS35, VPS4A, VWA8, WDR1, XPNPEP1, XPO1, XRCC5, XRCC6, XRN2, YARS1, YBX1, YBX3, YLPM1, YWHAB, YWHAE, YWHAG, YWHAH, YWHAQ, YWHAZ, ZAP70, ZC3H11A, ZC3HAV1, ZNF326
Column: elife-62470-supp2.xlsx-Common_Protein_Interactors-Unnamed_22; elife-62470-supp2.xlsx-Common_Protein_Interactors-Unnamed_34
Caption: identified in at least two biological replicates of all three HIV splice variant captures (**Supplementary file 2**)  Proteins identified by Hybridization Purification of RNA-Protein Complexes Followed by Mass Spectrometry (HyPR-MS) to be ‘common protein interactors,’ or proteins identified in at least two of three biological replicates of each splice variant class capture, and proteins identified to be ‘differential protein interactors.’.Includes comparison of common protein interactors to a meta-analysis of studies identifying general mRNA interactors. Also includes comparison of proteins previously determined to interact with human immunodeficiency virus type 1 (HIV-1) RNAs

Genes (20): BUB3, CSDE1, DHX30, DLD, DNM2, DYNC1H1, FAM120A, G3BP1, GSDMA, HNRNPR, IGF2BP3, LRPPRC, MBOAT7, NCLN, RBM4, RBMX, RPL15, SRRM2, SRSF6, TRIM56
Column: elife-62470-supp5.docx-0-Protein_Target
Caption: RPL15 did not produce data to indicate successful knockdown of the proteins. Related to **Supplementary files 5**  Antibodies used for immunoblots and immunofluorescence.Related to Figures 4 and 5 and Figure 4—figure supplements 1–3

Genes (12): CSDE1, DNM2, FAM120A, HNRNPR, IGF2BP3, LRPPRC, MBOAT7, MOV10, RBM4, RBMX, SRRM2, TRIM56
Column: elife-62470-fig5-data1.xlsx-Sum_of_Exp_and_Dist_Results-Unnamed_0; elife-62470-fig5-data1.xlsx-Sum_of_Correlation_Results-Unnamed_0
Caption: host protein cellular distribution with US HIV RNA expression. Related to Figure 5 and **Figure 5—source data 1**  Quantitation of expression and distribution changes of host proteins in early and late HIV infection

Paper: PMC7906601
